Gene lists read by software from the paper's tables and supplementary files (Rummagene). Names were converted to human gene symbols, whatever the organism studied; row order is not kept.

Genes (11): SLC4A7, NEK10, FGFR2, TNNT3, TP53INP1, NDUFAF6, INTS8, TERT, HNF4G, LSP1, CCNE2
Column: supplementary_tables_r2_revised2_ddad159.xlsx-S5-S5_Genes_in_proximity_to_the_loci_detected_as_pleiotropic_between_thyroid_cancer_and_breast_cancer
Caption: Detailed sample size and number of single nucleotide polymorphisms (SNPs) are indicated in the **Supplementary Table S1**  Click here for additional data file

Genes (83): NSF, PRC1, CDYL2, ATXN2, CCDC77, ABO, CCNT2, ADSS1, PLA2G6, ARHGAP27, IGFBP5, SYN2, MDM4, B4GALNT3, ADCY9, SLC66A1, STXBP4, SGSM3, CDKN2B, CFAP206, DNAJC1, PLEKHM1, QSOX2, ARL17B, LHX3, RUMY3, SKIDA1, STON2, PTH1R, ABHD8, UNC45A, SH2B3, ELL, FKBP8, CDKN2C, VPS33B, COPS2, AKR7A2, FGF7, MYL3, CGA, RCCD1, ISYNA1, WDR41, DDA1, ZNF365, FAM227B, MRTFA, ACMSD, SLC25A21, USHBP1, KNL1, SIVA1, BABAM1, TNRC6B, RAD51, ANO8, MAFF, TOX3, PAX9, MRPL34, ARL17A, GTF2A1, SERPING1, SPPL2C, SSBP4, AKT1, FAF1, ADSL, CRHR1, INF2, CDKN2A, TMEM184B, LINC02210-CRHR1, YPEL4, GLIS3, ANKLE1, GALK2, PIK3C2B, TSHR, MLLT10, DTWD1, WNT3
Column: supplementary_tables_r2_revised2_ddad159.xlsx-S6-S6_Genes_in_proximity_to_the_loci_detected_as_pleiotropic_between_thyroid_diseases_and_breast_cancer
Caption: Detailed sample size and number of single nucleotide polymorphisms (SNPs) are indicated in the **Supplementary Table S1**  Click here for additional data file

Genes (54): LINC02210-CRHR1, UQCRB, LRRC37A, GPR132, C1QL1, SIVA1, PLEKHM1, ACBD4, CRHR1, JAG2, NUDT14, AKT1, SPATA32, FMNL1, PTDSS1, IGFBP5, TMEM179, ESRP1, ADSS1, ARL17B, ARHGAP27, CEP170B, KIF18B, INTS8, BTBD6, TP53INP1, KANSL1, CCNE2, INF2, HEXIM2, RBM12B, CDCA4, DPY19L4, C14orf180, PLEKHF2, DCAKD, GFAP, NMT1, VIRMA, CFAP418, PLCD3, RAD54B, PLD4, NDUFAF6, AHNAK2, BRF1, SPPL2C, HEXIM1, MAP3K14, CLBA1, MAPT, FSBP, MTERF3, ZBTB42
Column: supplementary_tables_r2_revised2_ddad159.xlsx-S10-Unnamed_2
Caption: Detailed sample size and number of single nucleotide polymorphisms (SNPs) are indicated in the **Supplementary Table S1**  Click here for additional data file

Genes (18): ACBD4, ARL17B, KANSL1, SIVA1, INF2, CCNE2, CRHR1, NDUFAF6, INTS8, DCAKD, PLEKHM1, ARHGAP27, SPPL2C, AKT1, TP53INP1, LRRC37A, ADSS1, ZBTB42
Column: supplementary_tables_r2_revised2_ddad159.xlsx-S11-Unnamed_2
Caption: Detailed sample size and number of single nucleotide polymorphisms (SNPs) are indicated in the **Supplementary Table S1**  Click here for additional data file

Genes (25): RBM12B, BTBD6, GPR132, VIRMA, SPATA32, UQCRB, NDUFAF6, RAD54B, HEXIM1, BRF1, ARHGAP27, CFAP418, INTS8, FMNL1, ACBD4, IGFBP5, MTERF3, CDCA4, DPY19L4, GFAP, TP53INP1, PTDSS1, PLCD3, HEXIM2, PLEKHF2
Column: supplementary_tables_r2_revised2_ddad159.xlsx-S12-Unnamed_2
Caption: Detailed sample size and number of single nucleotide polymorphisms (SNPs) are indicated in the **Supplementary Table S1**  Click here for additional data file

Paper: PMC10729861
